Paper: PMC3377327
Source: Rummagene, which extracts columns of genes from supplementary tables. Genes are given as human symbols even where the study used another organism, and not in the table's order.

Column: emmm0002-0275.nxml--Gene_name
Caption: TNF-α to a significantly greater extent in 786-O cells as compared to 786-VHL cells (**Table 1**)  NF-κB-dependent genes are preferentially induced by EMCV in 786-O cells compared to 786-VHL cellsIL8IL6IRAK2NFKBIATNFRSF10DTNFRSF10BNFKBIETNFRSF10A
Genes (8): CXCL8 IL6 IRAK2 NFKBIA NFKBIE TNFRSF10A TNFRSF10B TNFRSF10D
